Gene lists read by software from the paper's tables and supplementary files (Rummagene). Names were converted to human gene symbols, whatever the organism studied; row order is not kept.

Genes (320): C1QBP, RPLP1, KCTD3, MYL6, AMOT, CDH20, KLB, HNRNPM, WHAMM, KRT13, TRO, RPS17, LRRC59, ENSA, LYZ, RPS21, YBX1, KRT80, CIRBP, GGH, ACYP1, RPL30, LIMA1, TMEM132D, RPLP2, POLR1E, ESPN, LRSAM1, UBE2L3, JUP, CCDC124, RPS20, BUB1, MDH2, CRIP1, RPL31, S100A16, SNRPD3, SAP18, HRNR, KRT78, STX6, PHF14, KRT10, RPL29, H1-10, IRF2BP1, SLC25A33, TBC1D32, STRADA, IQGAP1, SNU13, TRAF7, PCBP1, IMPDH2, ENO1, LGALS1, SKA2, SNRPE, MARCKSL1, RUFY1, FSAF1, PA2G4, UTP4, TAF15, TPM1, RPS6, ZNF506, COL1A1, TRIM21, CCDC86, GSDMA, ZBTB43, NACA, KPNB1, CCNI2, SERPINB12, KRT17, HSPD1, CALML5, EDF1, EIF2AK2, GTF2F2, GRN, FANK1, S100A14, KIF26B, SCYL2, HAL, KRT14, RPS25, TAGLN2, IFT81, KRT9, ZNFX1, RPL32, TRPM3, UST, HNRNPAB, VWDE, BAZ2A, RPL37A, DSC1, UQCRC2, SNRPD2, DLG2, MAD1L1, ANXA1, PTGES3, EIF5A, NUCLEOLIN, FUS, KPLCE, CACYBP, RPL15, PRDX1, NUSAP1, TMEM74, LASP1, ZNF532, NEK5, SLX9, RPS14, DYNLRB1, FLG2, TGM3, CDK2AP1, KHSRP, PCGF3, IKZF3, PITPNB, INO80C, ZFYVE9, ERH, ANK3, PKP1, DMD, KRT5, GTF2F1, HMGN5, AHSG, PDCD5, PSMB2, SBSN, FAU, PTPN14, CNN2, RPS28, KRT8, MDK, SRP14, CASKIN1, DOCK1, RPL6, CALML3, SSBP1, SCP2D1, TIAM1, NOLC1, SNW1, PIP, HMGB2, PTBP1, EEF2, KRT19, CHAF1A, TTN, RPL23, SERPINH1, SF3B5, CHD1, DRC12, AHNAK, SHROOM3, LGSN, A2M, GPI, RBM3, SNX19, FTO, KRT2, RPS15, CSTB, RPL35, EIF4B, KRT16, LMO7, RPS19, VTN, CDV3, DSC3, MAPK1IP1L, CAT, SERF2, ODR4, PSIP1, TCEAL8, STIM1, ZDHHC20, PFN1, RPS16, IL10, CCT4, TGM5, ARG1, CYCS, TMSB10, GPD2, CEMIP2, DSG1, KPRP, NOC2L, HNRNPA3, SLC38A10, TUBB3, RTRAF, BTF3, KRT6B, SF3A2, PAICS, TGM1, TUFM, EWSR1, FKBP3, RPS18, YOD1, DMKN, BANF1, BLMH, SERPINB7, EIF6, PYM1, SRP9, AHCY, YBX3, NPM1, HMGA1, ALYREF, RPS12, NOL11, DNAH1, MARCKS, RPS5, S100A9, SAMTOR, HEPHL1, RPS29, WBP11, GSN, SSB, NCCRP1, STAU1, RPS13, ALB, MTERF3, MYH9, RPL21, PTPN1, MYL6B, ECM1, CEACAM19, PCLAF, RBM47, LGALS7, MYH14, NOP2, ANKRD50, KRT1, H1-5, H1-2, S100A8, CSRNP2, LMNA, MKI67, ARMC3, KLK11, CASP14, HMGN2, INIP, ATP5IF1, EEF1A2, FBXL5, ADIPOQ, DCD, STMN1, SFPQ, CALD1, DLGAP1, RBM34, HMGN1, RPL12, CCDC81, RRBP1, NYNRIN, CLK2, STIM2, RPL5, ERI3, A2ML1, CEP162, SLIRP, TIMM13, RPL9, PSAP, SRSF2, SOS1, KRT3, CHTOP, PDAP1, SYNCRIP, ALOX12B, FLG, MANF, B2M, KRT72, WDR87, TSGA10IP, CLEC4G, MAGEF1, NEB
Column: 11658_2025_840_MOESM9_ESM.xlsx-proteinGroups-Gene_names

Genes (457): RNF167, MARCHF8, RLIM, TRAF7, MIB2, UBR4, ITCH, TRAIP, XRCC6, RFPL4A, HERC2, FBXW2, TRIM2, MINDY1, KITLG, VPS18, TRIP12, CGRRF1, FBXO10, TRIM37, TRIM49, FBXO2, KCTD17, MARCHF4, MEX3C, USP44, WWP2, CCNF, USP2, TRIM27, DET1, TRAF4, KEAP1, RNF38, FBXO31, FBXO42, RNF135, TRIM31, KLHL15, MGRN1, RNF8, MARCHF11, ATXN3, USP36, FBXO28, COP1, TRIM23, RNF111, FBXL15, BIRC2, BAP1, USP9Y, USP42, SOCS7, DTX3L, RNF34, FBXO7, SPSB3, PJA1, USP26, ERCC8, PELI3, ABRAXAS2, KLHL3, TRIM26, RNF26, JOSD1, KLHL9, DCAF15, USP6, RNF145, BIRC7, DZIP3, FBXW5, RNF168, RNF20, UBE3C, TAF15, BARD1, NSMCE2, RBBP6, TRIM13, FBXW7, FBXO45, TRAF3, FAF2, SOCS2, ASB8, FBXL7, FBXO15, FBXO40, KCTD10, USP33, LRSAM1, TRIM65, USP7, NHLRC1, EIF3H, PDLIM2, USP11, DTX4, OTUD5, TBL1X, ZC3H12A, CRBN, ASB3, CBLC, FBXO32, MINDY4, LHX1, USP35, RNF11, CBLB, FBXL3, SOCS5, TRIM33, PEX10, IRAK4, ARIH1, RNF125, RFWD3, UBL4A, HECTD1, E4F1, TRAF3IP2, FBXO25, UCHL1, KLHL7, UBR2, SH3RF1, USP49, UBE2O, RNF39, MKRN3, CDC20, HACE1, FZR1, EPS8L3, USP1, MID1, OTUB1, IL17RB, OSTM1, UBE4A, RNFT2, KLHL8, USP12, FBXO4, TRIM24, CDC34, FBXL12, TRIM50, NEDD4L, USP48, USP25, FANCL, USP16, TRIM5, USP19, CBX4, ZNRF1, PIAS4, KLHL25, RNF186, TRPC4AP, ANAPC11, SIAH2, USP21, USP17L30, FBXO22, BIRC3, CYLD, KDM2B, HERC1, FBXL14, SLX4, BMI1, PINK1, TRIB3, CNOT4, PIAS1, FBXL17, PCGF1, TRIM41, TRIM25, TRIM4, TRIM47, TRIM7, FBXO30, DCAF1, WSB1, ASB9, BIRC6, SQSTM1, ZNRF2, USP22, TNFAIP1, USP29, UHRF2, TRIM63, NEURL1, SHARPIN, RNF144B, TRIM32, FBXL6, TRIM3, RNF185, MARCHF1, MARCHF6, AMBRA1, PRPF19, STAMBP, RNF43, SOCS3, ZFP91, MYCBP2, RBX1, FBXO8, RHOBTB3, RHOBTB1, PDZRN3, DCAF8, TRIM56, ING4, TNFAIP3, OTUD7B, RNF181, CISH, LNX1, MDM4, TRAF2, UCHL3, UBE2G1, USP51, RNF182, MKRN1, HDAC4, FBXO34, DYRK2, KLHL11, OTUD1, PTPA, NEURL2, EP300, SOCS1, RING1, ZC3HC1, CDH1, UBR7, PPARG, FBXO27, COPS5, PPIL2, HLTF, BFAR, RNF5, RAD18, RNF123, F12, RNF138, KLHL6, CHFR, TOM1, VCPIP1, FBH1, SMURF1, RIGI, LNX2, USP5, KDM2A, BRCC3, PAN2, RNF170, NAT10, ASB2, C10orf90, FBXW12, FBXW11, USP13, ARIH2, USP34, USP20, DDB2, TRIM11, TRIM35, KLHL22, CDCA3, PPARA, AMFR, RNF180, MARCHF9, RC3H1, RNF25, OTUD4, MKRN2, USP53, USP39, SKP2, FBXL4, UBR5, BRCA1, HUWE1, DDB1, USP24, FBXL18, TRIM59, WDHD1, FBXW8, RNF130, MALT1, RNF213, AURKA, TRIM69, PML, FBXO21, TRIM44, UCHL5, TRIM46, DTX3, RSAD2, USP27X, RBCK1, FBXO33, MUL1, TRIM38, FBXL2, FBXL22, LATS1, KLHL20, IRAK1, PCDHB3, PRKN, OTULIN, RFFL, RNF208, DCAF12L1, RNF19B, FBXO9, USP50, RNF149, RNF115, RCHY1, RNF13, FBXW10, DTX1, TRIM28, MARCHF2, HERC5, NEURL1B, YOD1, TRIM71, TRIM58, RICTOR, TRIM8, USP28, ASB11, USP47, TRIM62, ANAPC2, UHRF1, PJA2, KLHL2, TANK, SHPRH, DCAF16, DTX2, RNF216, USP37, XIAP, FBXO11, RNF40, ZRANB1, TRAF1, PELI1, RNF6, TRIM6, ASB4, MEX3B, USP30, TRIM9, MYSM1, RACK1, SPSB2, SIVA1, TRIM39, DCAF11, HERC4, HECW2, ARID1B, RNF187, USP3, HDAC7, BRAP, OTUD6A, RNF19A, FBXL5, PSMD14, KLHL17, BTRC, MAP3K1, RNF139, DCAF4, MSL2, FBXO44, PIAS3, RNF126, TRIM52, RNF183, HECTD2, RNF144A, USP14, SOCS6, USP45, PIAS2, HECTD3, USP46, KLHL13, PRC1, FBXO6, USP17L2, KCTD11, RNF14, PARP1, ATXN3L, UBE4B, TRIM15, CCNB1IP1, SAG, TRIM36, SOCS4, FBXO3, USP9X, RAD23A, UBR1, FBXL19, OTUB2, RNF2, USP43, OTUD3, MYLIP, USP15, KLHL42, CCAR1, TRAF6, RNF128, VHL, HECW1, RNF152, RAB40C, RNF41, HDAC6, MPG, RNF31, ZSWIM2, TRIM22, NOSIP, MARCHF7
Column: 11658_2025_840_MOESM10_ESM.xlsx-Sheet1-AHRA47A1A2_A6A2_A371

Paper: PMC12861072
